Source: Rummagene, which extracts columns of genes from supplementary tables. Genes are given as human symbols even where the study used another organism, and not in the table's order.

Genes (313): AADACL4 ABCB5 ABCF3 ABITRAM ACTR8 ADAM8 ADAMTS8 ADARB2 ADCY2 AHNAK ALG3 ANGPTL5 ANK3 ANKRD18A ANKUB1 ANO7 AP5Z1 AR ARHGAP10 ARHGAP18 ARHGAP39 ARHGEF11 ARHGEF26 ARL14EP ASAP2 ASCL3 ASIC4 ATAD3A ATP5F1B ATP7A BNC2 BRD10 BRICD5 BTBD16 BYSL C11orf87 C1D CACNA1S CARD19 CARNS1 CBFA2T3 CCDC120 CCDC188 CCDC27 CCDC33 CCDC39 CD209 CD320 CD33 CD37 CD93 CDC14A CEP295 CFAP251 CFAP44 CFH CFHR2 CFTR CLEC6A CLIC1 CMIP CNOT12 CNPPD1 COL4A3 COL8A1 COQ9 CP CPLANE1 CPM CPQ CPT2 CRB1 CRLF1 CSMD2 CTSH CUEDC1 D2HGDH DCAF15 DCLK1 DDAH1 DDIT4L DDX25 DDX56 DDX60L DHX8 DLEC1 DNAAF5 DNAH10 DNAH7 DNAI3 DPYD DTYMK DUOX2 DUS2 EHBP1L1 EMILIN2 ENPP3 ENTREP3 EPG5 EPYC ESD FBN3 FBXL17 FBXO16 FBXO40 FHOD1 FOXO3 FRMPD4 FSIP2 FYTTD1 GCN1 GLIS2 GLYATL3 GOLGB1 GP6 GRAMD1B HELZ2 HK3 HLCS HMCN1 HOXA10 HOXB2 HROB HS3ST3A1 HSD17B2 IGSF3 IL12A IL12RB2 IL9 INCENP INSRR JMJD8 KCNV2 KIAA1191 KIF26A KLHL41 KLK10 KLK3 KRTAP5-5 LAMA2 LAYN LCE6A LGALS9 LMTK1 LPP LRFN2 LRP1B LRP3 LRRFIP2 MAGEC1 MAGI1 MAN1B1 MAN2A1 MAN2B2 MAST1 MCF2L MCM4 MDN1 MEAK7 METTL21A MGAM2 MGAT1 MKI67 MMGT1 MNMIP1 MPRIP MRE11 MRPS25 MRTFB MTG1 MUC16 MYH8 MYLK4 MYOM3 NAE1 NEB NELFB NET1 NFE2L3 NFS1 NIF3L1 NIPAL2 NNT NRG3 NUP210 NVL OBSCN OBSL1 OR10G4 OR13C9 OR2AT4 OR2S2 OR5K1 OSBPL10 OSGIN1 OSM P4HA3 PBX4 PCCB PCDH15 PCDHA13 PDE6B PDLIM2 PDZD2 PDZD7 PGGHG PHLDB1 PHLPP1 PIF1 PIK3R6 PIWIL4 PKD1L2 PLAT PLCD4 PLEC PLG PLK1 PLOD3 PLPP1 PLPP4 POFUT2 POLQ PPFIA4 PPP6R1 PRLR PSD4 PSG11 QRICH2 QSOX1 RAB43 RAPGEF3 RASSF4 RFWD3 RHOBTB1 RIC1 RPTOR RRAS RSBN1L SAMSN1 SCAPER SCIN SCN7A SCUBE2 SDAD1 SELENOW SEMA7A SERPINB7 SETD4 SF3A1 SHISA2 SHROOM4 SIPA1L2 SLC22A1 SLC30A4 SLC4A8 SLC68A1 SLC9A1 SLC9B2 SMC4 SPATA2L STOX1 STS STT3B SULT1B1 SYCP1 SYNDIG1 SYNE1 SYNM TARS1 TCTN1 TDP1 TEPSIN TGM1 TICAM1 TMC1 TMEM267 TNRC6A TPK1 TRAT1 TRIML1 TRUB2 TSGA13 TSHR TUBB1 UBAP2L UBXN11 UGGT1 UNC13B UNC45B UNC93A UPP1 VGLL2 VILL VPS35L VPS37A WDR45 WDR73 WWC3 XIRP1 ZBED4 ZBTB11 ZNF30 ZNF446 ZNF479 ZNF529 ZNF541 ZNF563 ZNF568 ZNF611 ZNF669 ZNF674 ZNF77 ZPR1
Column: CCR3-12-e8453-s001.xlsx-SNP-GeneName; CCR3-12-e8453-s002.xlsx-SNP-GeneName

Paper: PMC10825880
